Paper: PMC6733016
Gene lists read by software from the paper's tables and supplementary files (Rummagene). Names were converted to human gene symbols, whatever the organism studied; row order is not kept.

Column: ol-18-04-4082.nxml--Genes
Caption: (12). The sequences of the primers used in the present study are listed in **Table I**  Sequences of primers used for for reverse transcription-quantitative polymerase chain reactionIL-6ForwardReverseIL-1βIL-8TNF-αMCP-1NGFNTRK1NTRK2NTF4CXCR4CXCL12BDNFiNOSMMP2MMP9GAPDH
Genes (12): NGF, IL6, NTRK2, CXCL12, MMP9, CCL2, BDNF, CXCR4, NTF4, NTRK1, GAPDH, MMP2
